Paper: PMC13795106 (part 2 of 2)
Gene lists read by software from the paper's tables and supplementary files (Rummagene). Names were converted to human gene symbols, whatever the organism studied; row order is not kept.

Column: IID3-14-e70625-s004.xlsx-Table5-CTHRC1
Genes (1057): TPD52L2, IGDCC4, CAV1, PNMA1, TNFRSF11B, ARPC3, SRPX, FAM89B, LY96, GON7, SCN3A, PBLD, COMP, MUC13, COL5A1, C1QBP, MCAM, LGSN, ANXA2, DYNLT1, HAUS1, APMAP, BHMT, SLC6A8, SNRPG, RAPGEF4, CAPN3, DYNLT2B, SLC12A3, STAT4, MCM7, SLC23A3, MS4A4A, CALB1, TRIM16, PLA2G7, LENG8, CDK2AP2, ADAMTS1, RHBDF2, DPP4, IYD, EGR1, PCLAF, FHL2, NDNF, PPCDC, ANKHD1, S100A13, MTTP, DONSON, TUBA4A, PLAC8, S100A16, LDLRAD3, PROCR, ZYG11A, SLC47A1, SLC34A2, DCK, PYROXD1, EIF1AY, VNN1, QPCT, NELFB, FRAT2, SLC48A1, SACS, PCOLCE, TRNP1, PLG, ACTN1, DNER, IGLL5, BAP1, KNG1, PRC1, NR4A2, CFH, MFAP2, PGAP6, FSTL1, RANGAP1, ANKRD46, EMILIN1, MFAP5, IRX5, PLPP3, MLLT11, ALAD, CLIC5, RGS18, EMCN, PPP1R14B, PBK, SLC13A1, TXNDC9, SPAG5, TRIM68, PLAAT5, ANXA4, CASP1, SUSD1, GFUS, NABP1, RPS7, FCGBP, MYL2, S100A11, ABCC3, TMSB10, TRPM6, PRLR, CCL18, ADRB2, MYO1F, SH3BGRL2, MT1G, COXFA4L3, PSME3, TM6SF1, GGACT, PLA2G4A, ACSM2B, ACTA1, SHISA5, HLA-G, HS6ST2, CSF2RB, THBS2, PPL, CXCL9, DEFB1, HLA-F, FCAMR, CYP17A1, CEMIP2, IRAK1, CSRP3, SLC5A10, SLC26A9, CDC7, SLC2A5, CENPW, KIF20A, IER2, AP2S1, SIRT1, SAC3D1, ANK3, FOS, IL13RA2, TKT, NOX4, TMEM243, TAP1, GK3, CKM, SLC34A1, GRN, OLFML2B, RAC2, TREH, PANK1, ALDH6A1, SLC16A10, POGLUT2, MAPK13, COL1A2, FCN1, KHNYN, SLC2A10, CD163, RRM2, SLC61A1, CDH16, PSMG3, STC1, MMP9, S100A8, MYH2, IL13RA1, CENPU, ALDH3A2, BPHL, GFPT2, RBM28, HRG, PRAP1, RCAN1, DPEP1, ITGA3, DNAJC5, SLC5A12, CDH6, MMP7, MYOF, WDR72, GEM, ANXA3, GALNT6, C1S, P4HB, NDC80, C1QC, FMO2, TTYH3, TLR2, SEMA5A, FBP1, ARHGDIA, LDOC1, TP53, MTARC2, CTSK, CPEB4, COL18A1, CA4, CLDN1, TMEM100, PDK4, ZYG11B, DHCR24, JUN, RNF144B, EGF, MDK, MYL1, CCNA2, CSF1R, SORD, C11orf96, PPRC1, ABCB1, PCK2, TLE5, ISLR, FLOT2, FCER1G, SPA17, RNF152, MGAT4B, RPL22L1, ADGRG1, LSM7, PCDHB5, ZNF331, KLF10, CMC1, PTS, GRAMD1B, COL1A1, ERFE, IFI16, MAN1C1, KDM5D, MRO, GCNA, HIBCH, DNMT1, ZBED8, SLC10A3, C1orf53, HOXC6, CYB5R3, TGFBR3, DPYS, ABRACL, RPL27, CCN2, TAGLN2, APOC3, RORC, PVALB, LEAP2, NAA40, SERPINA4, ATF3, PALS1, SLC10A2, GSTA1, S100A1, SLC25A36, LAPTM4B, TMEM185B, MARCKS, TNFAIP8, PLAGL1, SLC44A4, AKT1, CDC42SE2, GBA3, HLA-DQB1, RALYL, ENPP6, RGS2, HLA-DMB, THSD7A, SLC7A13, ABCG1, PTGFRN, RPL35, TCIRG1, CORO1A, ESYT1, FKBP11, PTGS2, GZMA, TUBB6, UCP2, TSPAN8, ADORA3, CRYAA, MIOX, TRIM59, PIK3C2G, ZNF165, CXorf38, SLC15A3, AMIGO2, COL4A1, DMGDH, MYBPC1, SLC17A3, VEGFA, PM20D1, SNRPD2, DUSP1, SGPP2, GSTP1, KRT18, UGT2B28, MELK, MGLL, HAO2, ZWINT, STAT1, MME, CRHBP, MGAM, CCN1, GADD45B, APCDD1, ZFP36, MTHFD2, TNFAIP6, ACOT7, FUNDC1, SOD2, SLC13A3, PSMB8, HNRNPAB, CFAP263, TMEM132E, FKBP1B, PLIN3, PSMB10, SPATA20, DDN, PYCARD, FCGR2B, LUM, PNPLA6, GRAMD1C, TOP6BL, LAMC1, PFN1, KMO, TM4SF5, CHFR, CLIP2, ACTR1A, GLRX2, TUBA1C, CKLF, STEAP1, KRT8, HSPA2, CLCN5, RLN2, FAS, EGR3, RAB24, NKG7, SLC22A8, CXCL16, ZBTB21, CXCL11, DENND2B, TYROBP, TMEM174, CD151, LAPTM5, VSIG4, RAB27A, FNIP2, BCL6, FAP, STARD3NL, CDC42EP5, ITM2C, PRKX, SAMHD1, CD52, TNC, SH3BGRL3, FGR, HOMER3, NR4A1, MAD1L1, ITGAE, GIPC2, TM9SF1, CAPG, SRPX2, THY1, RBP7, MAP7D1, ACOT12, PAMR1, LXN, SERPINF2, ADH6, CSTA, PCOLCE2, PDIA4, GMFG, BHLHE40, PRODH2, C3, RNF149, ANKIB1, IRX3, DNAJB6, RPL36, RNASE6, ALDH18A1, DAB2, RASSF2, PLAAT4, DEGS1, TLCD3A, PIR, AKR1B1, MRC1, TRHDE, MAD2L1, MOXD1, LOXL1, NR4A3, FOXQ1, ACP3, HIKESHI, RCAN2, SHC1, TRPM3, SLC23A1, ROMO1, BKGD, ESRRG, TPX2, JCHAIN, KLK6, MNDA, ADCY7, PLD3, IRF9, DNAJB14, KLK7, KLF6, SERPINF1, ACTC1, PPP1R15B, LGMN, UPP1, KCNN2, XPNPEP2, ASS1, CTXN3, IL18, RSPH1, AGMAT, SLC16A5, SELENOP, RGS1, RAB25, KDM2B, STRIP2, ANLN, JUNB, NET1, MIEF2, TMEM252, HMGCS2, CAVIN2, SECISBP2L, AMDHD1, SLC26A2, TTC36, PPP1R18, SLAMF8, CDHR5, PIPOX, LYN, COL6A2, SLC27A3, FREM2, TRAPPC1, CYP4F2, CCL11, PIGF, CASP4, PTTG1, NICOL1, PGBD5, NEURL1B, SERPINB7, DCDC2, SLPI, C1orf226, HPGD, LTF, HLA-DQA1, SMIM3, NME1, JPT1, ZBED4, PLN, CYP26B1, CLDN8, PODXL, BCHE, SYNC, SERPINA6, MYBPC2, CHAC2, MCUB, LYPD1, DACH1, H2BC5, SUGCT, PPIL1, BUB1B, COL6A3, TRIM28, MAN2B1, MOGAT1, NRIP1, SIK1, C2CD2, PCYOX1, CORO1C, GADD45A, SPATA17, PNPLA3, GPC4, SNAI2, STEAP2, EEF1AKMT3, CYP3A7-CYP3A51P, ADA2, C16orf54, RSKR, SERPINH1, LRRN4, KLK1, LIPA, SLBP, CDH3, LGALS3BP, HEPACAM2, HBEGF, LY86, MAF, EOGT, SORCS1, SLN, PPP1R14A, TACC3, MUC1, NID2, GAS2, SEMA4D, SLFN11, GPX7, CDH9, MTA1, PKM, APOLD1, DLGAP2, BCAT1, FADS3, CYP4A11, DAO, CCL5, TMEM207, PLA2R1, CST6, CAPN6, LCN2, ACYP1, FMO1, CCL4, CD83, CTSS, NR0B2, GIMAP2, SYBU, MICB, DDIT4L, KLHL41, ATOH7, IFITM1, POR, PLTP, PRDX4, SEMA4B, MVP, IPO4, SOSTDC1, CHI3L1, SLC25A34, PLEK, TBCB, AEBP1, MYL6B, GBP2, NUSAP1, PLPPR1, DBI, MOV10, C1QA, RPP40, CELSR2, TIGAR, SPNS2, LPL, NUP85, FGF9, MLXIP, SLC51B, TPBG, PCK1, ALDOA, SPOCK1, OTOGL, IFITM2, TFPI2, GSTA3, TMEM213, ERRFI1, TMEM192, STEAP4, ECRG4, PROM1, MB, RPS4Y1, KLF4, INAFM1, HYOU1, TALDO1, FCER1A, OSMR, C1QB, F13A1, BAZ1A, CALM1, NPR3, CXCL6, PLCXD3, CLU, C2orf76, ST6GALNAC3, NIP7, DHRS13, PTX3, KL, CCDC80, SLC39A11, TMEM52B, SLC22A13, MS4A6A, HCK, GLIPR2, RHNO1, IL33, ACADM, SPON1, PARP12, SLC4A4, SFRP2, ZNF593, UBE2C, CYP4X1, BANF1, PLCL1, CLDN3, TRIM56, ITGB2, GNB2, CKAP4, ADGRF5, RACGAP1, BCL2A1, UGT1A6, TNFRSF12A, CDC20, TEAD4, UBE2S, CYP24A1, FN1, SLC2A3, MAFF, STK39, CNTN3, FKBP5, GPC6, GPX1, ADAT1, SLC6A20, A1CF, VOPP1, NEK7, PCNA, LEFTY1, HMCN1, ZGPAT, KLF9, HAVCR1, LAMTOR1, NOTCH2NLA, PDIA6, ENPEP, CYP27B1, ACKR1, CYBC1, PLPP2, LBR, CPE, RARRES1, GPX8, OLFM4, ASPA, ITGAM, IL7R, DTL, MRPL13, SMAGP, SNRPB, TMEM54, FEN1, MMP12, COL16A1, C2CD4A, S100A4, ACOX2, GK, HLA-B, FCGR3B, GHR, COLEC12, ARHGAP28, GPC5, SLCO4A1, AKAP12, EXPH5, SLC26A4, UBE2T, HCLS1, TMEM255A, SOST, DCXR, RNF212B, PUS7, C1R, CNOT12, TMEM128, CDK1, BOK, PLP2, CSK, WT1, PYGL, WFDC2, HEXB, SLC22A12, CD36, KCNJ2, UPP2, MTCL1, MICU1, RBX1, CAVIN3, FBN1, AP1S3, EGR2, KHK, MSS51, SMIM5, GINS1, LSR, EVI2B, APOH, S100A9, TMPRSS4, SPIN4, SFN, G6PC1, ATP6V1G3, ADIRF, PCP4, PTPRD, EVI2A, AFM, C1QTNF7, DUSP5, HAO1, SLC16A7, EHHADH, NFIL3, CLHC1, DDC, SMAP2, AGXT2, COL3A1, SLC5A2, SLC6A19, HRAS, BTG2, PMM2, ACTL6A, TUBB, CREBRF, SLC7A7, CHRDL1, ITGA8, IL10RA, TSPAN2, GLYAT, ZCCHC24, SLC19A2, CILP, IGSF11, S100A2, SERPINE2, UHRF1, SLIT2, PLEKHA5, RUNDC3B, IP6K3, SLC12A6, CLIC1, ACADSB, RNF166, CCL2, PTPRO, PDE4B, PPIC, ARID4A, TNFSF13B, IRF1, C8orf76, SRGAP2C, ETNPPL, CCNB1, UPB1, CEP55, ADAM12, CDK2AP1, MUC15, KPNA2, SCO2, CFD, RNF182, FAM151A, SERPING1, TMEM14C, CA3, CRYAB, RNF24, TMEM119, DPT, CYP3A4, GPR65, WARS1, GALNT7, ACSF2, ALDOB, NR3C2, NTNG1, VCAN, CASP6, DEPDC7, FABP5, CCL19, COLEC11, CALR, ORMDL2, SLC17A1, CARD6, RCSD1, NQO1, MYH1, HLA-C, KLHL3, TOMM5, MPEG1, NCF2, MCM2, IQGAP2, YIPF3, PI15, HPD, TMEM267, CLMP, ERICH4, SERPINA3, FGF1, VLDLR, CNDP1, CKS2, FLNA, PON2, SYT6, MCM3, FAIM, ADAMDEC1, FLII, HK1, MITD1, C12orf75, AKR1B10, C1RL, CYP4F3, ISG15, LIPG, CTSC, ERAP2, CYP2E1, CYP3A5, RAD51AP1, RDH12, TUBB3, ALB, AOC1, ANXA5, NEU1, FRMD3, FJX1, TFEC, BOLA3, FGG, CTSV, FANCL, NAT14, PXDN, FMO4, ALDH1A3, ATP13A1, APOBEC3B, SLC2A12, TSPO, C19orf33, CXCL10, SLC43A3, GALNT16, C5AR1, SFRP4, IFI44, STAG2, PITPNM1, IKBKB, GGT6, COL4A2, CUBN, B4GALT5, CTPS1, C1orf162, HNF4G, CSGALNACT1, COL5A2, CRIP2, NTAN1, FOSB, GCNT3, CD81, ARFGAP3, CSRNP1, CDC25B, EVA1A, NPHS2, TMEM45A, TMEM158, KLHL15, TGFBI, LYZ, ABCC5, SFXN2, TUBA1A, FNDC1, RCN1, LAMB1, TPST1, IGFBP6, CRIM1, DIO1, NBPF20, CXCL13, MFHAS1, ANGPTL3, ADAMTS2, GNAI1, CDKN3, IL1B, LPIN1, UMOD, MSANTD3, TP53I3, SLC25A45, COL15A1, PEPD, TIMP1, SLC6A13, LGALS1, FABP4, CTSD, TOP2A, EZH2, MARCKSL1, RAPGEF3, DIP2C, PSTPIP2, CCL8, FGB, IL10RB, DTX3L, PSMB9, USP9Y, MED29, PLCB4, ADRA2A, TNNC2, CALHM6, ARPC1B, EIF4G1, LIMK2, TOB1, CENPK, TMED6, CDH11, STK25, VANGL2, LPCAT1, ADD3, KIAA0930, SLC16A9, UBE2E1

Column: IID3-14-e70625-s006.xlsx-Table2-ADAM12
Genes (92): OGN, CYP3A5, COL5A1, FABP5, NID2, DCLK1, VGLL3, HMCN1, TUBB6, S100A4, RAB31, CAV1, RCN1, MFAP4, PTGFRN, PXDN, SMOC2, ADRA2A, TNFAIP6, CDH11, MARCKS, OLFML2B, COL1A1, SRPX, TSPAN13, DPT, EGFL6, LOX, IGDCC4, ISLR, TGFBI, LOXL1, COL16A1, SERPINF1, SFRP2, MFAP2, PDGFRL, CLMP, CTHRC1, COL3A1, COL12A1, VCAN, SPON1, TUBA1A, RSPO3, COL6A3, FRMD6, GPX7, SYNC, CTSK, ZNF423, TMEM119, CPXM1, JAM2, CFD, CFH, COL15A1, SERPINH1, CRIP1, MLLT11, FAP, SPARC, LGALS1, CILP, GLT8D2, COLEC12, THBS2, MFAP5, FBN1, CCDC80, FN1, COL21A1, CARD6, COL1A2, TRIL, TMEM45A, PRRX1, PCOLCE, IGF1, RASSF3, COL5A2, SFRP4, TWIST1, FMOD, NIBAN1, COL6A2, FNDC1, FSTL1, SLC2A10, GPX8, ASPN, IGFBP6

Column: IID3-14-e70625-s006.xlsx-Table3-HSD11B1
Genes (313): CA12, MKNK1, MGLL, PPP1CA, ALDH3A1, LSS, NR1I3, SIGMAR1, PDE4D, KCNN2, LGALS9, JUN, HSD17B3, NAT1, PYGL, SCD, ALOX5, CTSL, F2RL1, PIK3CD, S1PR3, MGAM, TOP2A, CCR1, SLC33A1, FAAH, CCR5, TGM2, PPM1B, SLC16A1, INSR, FGF1, LAP3, AKR1C3, SRD5A2, EPHX1, SERPINA6, F3, KMO, RBP4, LDHB, OAT, AKR1B10, SHBG, EGLN3, NR1H3, EGFR, HTR2B, LPAR5, SORT1, ZAP70, PDE7A, CYP2C9, LGALS4, GSTM2, PTAFR, HEXA, NR0B2, FYN, CYP26A1, AXL, CSF1R, SYK, PDE3B, GPBAR1, CYP2A6, MMP1, USP10, ADH1A, HLCS, MAPK8, ABL1, PAM, TRPM8, EBP, TK1, ACE, CCR2, PRMT3, F2R, GDA, AKR1B1, ADA, CDC45, ADK, BCHE, MMP7, RORC, OXTR, CYP27A1, PTPRC, CDK5, ABCG2, GSTP1, ABHD6, DPP7, NUAK1, PPARA, ALOX5AP, CHEK1, HRH1, IGF1R, PTPN6, HPSE, MAP2K1, ADORA3, MAOB, DAO, ST6GAL1, CYP1A2, GCGR, H1-0, SELP, PTGS1, GAA, PTGDR, BCL2A1, TOP1, ADRA1A, CXCR2, KIT, PIM2, PPARG, PFKFB3, F2, CTSS, MAP3K8, TYMS, AKT1, SORD, THRB, TDO2, STAT3, CA5A, ADH1C, PLK1, G6PD, CALM1, TSPO, TYK2, LCK, FABP4, MIF, ATP1A1, FABP1, RXRA, CYP26B1, ROCK2, ENPEP, ADH4, ADH1B, CES2, CYP2C19, MME, HPGD, PIK3CG, CYP1A1, PDGFRB, GSTA1, PHF8, LTB4R, PRKCQ, ABCB1, SPHK2, ADRA2A, CDC7, FLT1, LPAR6, SLCO1B1, ADRB2, TTR, GAPDH, MAPK3, MET, NAMPT, FABP5, NR1H4, CDK1, TTK, KCNA3, YES1, TPMT, PTPRF, ALDH2, RPS6KA1, SRD5A1, PLG, AHR, ABAT, PLA2G7, SLC1A3, KIF11, DHFR, ADCY1, FAP, LYN, HCK, MAOA, EIF2AK3, ERAP2, CASP1, GLO1, HRAS, CYP1B1, NUDT1, TBXA2R, PTPN22, ELANE, MPO, CTSG, VEGFA, NR3C2, TLR4, XDH, PTGER2, SQLE, CPB2, CTSB, PLA2G4A, CBX7, SLC1A1, FDFT1, GABBR1, FABP3, RET, XPNPEP2, HSP90B1, BTK, LDHA, PAK1, CTSK, CTSH, PKN1, MPEG1, SHH, SLC27A1, HMOX1, PLAU, CA2, ACACB, CTSA, SELE, NFKB1, AURKA, NQO1, HSPA5, AURKB, PDE2A, PTGER4, SMARCA4, LGALS3, HK2, CA9, CDA, FBP1, AGPAT2, AOC3, CHUK, HAO1, AR, SLC6A1, IMPDH2, GLUL, SPHK1, HMGCR, SCN9A, AVPR1A, NR1H2, ENPP2, ABCC1, GFPT1, TBXAS1, DDO, PTGFR, ITK, NR1I2, TYMP, MMP9, QPCT, CTSC, NPC1L1, TBK1, CD38, ACE2, WEE1, AGTR1, HSD17B2, PLA2G2A, RAF1, SLC7A5, BRD2, DPP4, KAT2B, FUCA1, CTSE, HIF1A, PIN1, CFD, DHCR7, CTSD, IDO1, CDC25B, CXCL8, PNP, IMPDH1, EPHX2, PSMB5, HK1, NEK2, CD81, F10, PRKCD, BHMT2

Column: IID3-14-e70625-s006.xlsx-Table4-HCK
Genes (87): NR3C2, SLC10A2, XPNPEP2, CTSC, ADRB2, FAP, NOX4, FGF1, JUN, FABP5, PLA2G4A, CDC25B, RORC, BCL2A1, CYP26B1, MGLL, CTSS, CALM1, AKR1B1, FEN1, NQO1, SIRT1, ABCB1, CD81, CASP1, MME, MMP7, MPEG1, QPCT, FABP4, PTGS2, AKR1B10, CTSK, NR4A1, HRAS, DAO, DUSP1, HPGD, SLC5A2, TSPO, CFD, TUBB3, CASP6, MB, HEXB, KMO, KCNN2, CDK1, PDE4B, LIMK2, ADORA3, VEGFA, HAO1, MMP9, CA3, BCHE, CSK, SORD, PEPD, MMP12, FBP1, CA4, PLA2G7, GSTP1, LYN, IKBKB, NR0B2, CDC7, MGAM, ENPEP, SLC22A12, CTSV, ERAP2, AKT1, IL1B, PLG, PYGL, CSF1R, SERPINA6, HK1, TOP2A, DPP4, ADRA2A, CYP24A1, CTSD, GSTA1, CYP17A1

Column: IID3-14-e70625-s006.xlsx-Table5-HCK
Genes (62): LYN, FABP4, HAO1, CTSS, JUN, NR0B2, FBP1, AKR1B10, GSTP1, VEGFA, CTSK, CTSC, AKR1B1, QPCT, FABP5, MGAM, PLG, MME, CALM1, MGLL, BCL2A1, HPGD, DPP4, CASP1, ABCB1, ADORA3, GSTA1, ERAP2, CDC7, ADRA2A, MMP7, TOP2A, CD81, XPNPEP2, PLA2G4A, ENPEP, FAP, PYGL, DAO, CSF1R, AKT1, CYP26B1, BCHE, HRAS, CFD, HK1, CDC25B, KMO, CTSD, KCNN2, PLA2G7, SERPINA6, MMP9, NQO1, TSPO, RORC, CDK1, FGF1, NR3C2, SORD, MPEG1, ADRB2

Column: IID3-14-e70625-s006.xlsx-Table6-AKR1B1
Genes (45): BCHE, FABP5, CTSS, CASP1, JUN, HCK, CDC7, GSTA1, MGLL, TOP2A, GSTP1, MGAM, LYN, CDK1, CTSC, XPNPEP2, DAO, AKT1, DPP4, CSF1R, HAO1, COL18A1, CALM1, CDC25B, PYGL, NQO1, KCNN2, FGF1, HRAS, AKR1B10, CD81, CTSD, FBP1, NR3C2, MMP7, MME, ENPEP, MMP9, SORD, PLA2G4A, PLA2G7, CTSK, FABP4, PLG, HK1

Column: IID3-14-e70625-s005.xlsx-Table1-LASSO
Genes (21): NQO1, MGLL, AKR1B1, CDC25B, FGF1, KCNN2, CTSD, MMP7, CSF1R, HK1, AKR1B10, CALM1, ENPEP, MME, HCK, CTSS, PLA2G7, FABP5, NR3C2, GSTP1, CTSC

Column: IID3-14-e70625-s005.xlsx-Table1-Unnamed_2
Genes (15): COL18A1, JUN, HRAS, NR3C2, CTSD, NQO1, CDK1, CALM1, CDC25B, FABP5, AKR1B10, FGF1, MGLL, CDC7, KCNN2

Column: IID3-14-e70625-s005.xlsx-Table2-SVM
Genes (20): PLG, AKR1B10, FABP5, CTSD, SORD, NQO1, HAO1, BCHE, CASP1, ENPEP, MMP7, MME, PLA2G7, AKT1, GSTP1, HK1, NR3C2, MGLL, CSF1R, AKR1B1

Column: IID3-14-e70625-s005.xlsx-Table2-Unnamed_2
Genes (20): CDC25B, MGLL, NQO1, AKR1B1, MMP7, JUN, NR3C2, PYGL, ENPEP, CTSK, HAO1, CTSD, HRAS, GSTA1, FABP5, DPP4, COL18A1, CDK1, KCNN2, FGF1

Column: IID3-14-e70625-s005.xlsx-Table3-Intersection_result
Genes (14): HK1, MMP7, MGLL, ENPEP, AKR1B1, CTSD, MME, NR3C2, NQO1, PLA2G7, AKR1B10, FABP5, CSF1R, GSTP1

Column: IID3-14-e70625-s005.xlsx-Table3-Unnamed_2
Genes (12): MGLL, HRAS, CTSD, JUN, NQO1, COL18A1, CDK1, CDC25B, KCNN2, FABP5, FGF1, NR3C2
